Paper: PMC11787193 (part 2 of 11)
Gene lists read by software from the paper's tables and supplementary files (Rummagene). Names were converted to human gene symbols, whatever the organism studied; row order is not kept.

Column: 441_2024_3933_MOESM1_ESM.xlsx-LVSC_RPS18_C2-Genes
Genes (1864): ABHD17A, ACADM, ACAP2, ACAT1, ACAT2, ACBD3, ACBD6, ACIN1, ACKR3, ACLY, ACOT13, ACP4, ACSL4, ACTA2, ACTB, ACTG1, ACTG2, ACTN1, ACTN4, ACTR10, ACTR2, ACTR3, ACYP1, ADAM19, ADAM9, ADH5, ADI1, ADM, ADRM1, AEBP1, AEBP2, AFAP1, AGTR1, AHR, AIMP1, AKAP9, AKR1A1, ALDOA, ALKAL1, ALYREF, AMOTL2, ANAPC13, ANAPC15, ANKFY1, ANKHD1, ANKRD1, ANKRD12, ANKRD13A, ANKRD39, ANTKMT, ANXA1, ANXA2, ANXA5, ANXA6, ANXA7, AOPEP, AP1S1, AP1S2, AP2B1, AP2M1, AP2S1, AP3S1, APBB3, APC, APIP, APLP2, APP, APPL1, APRT, ARCN1, ARF1, ARF4, ARF5, ARF6, ARFGAP3, ARFIP1, ARGLU1, ARHGAP1, ARHGAP29, ARHGAP5, ARHGDIA, ARHGEF2, ARID4B, ARID5B, ARL1, ARL3, ARL6IP5, ARL8B, ARMC10, ARNT, ARPC1B, ARPC2, ARPC3, ARPC4, ARPC5, ASCC3, ASH1L, ASNS, ASPDH, ASPH, ASPN, ASRGL1, ATF3, ATF4, ATG3, ATL3, ATP1B1, ATP2B4, ATP5F1A, ATP5F1C, ATP5F1D, ATP5IF1, ATP5MC1, ATP5MC2, ATP5MC3, ATP5ME, ATP5MG, ATP5MK, ATP5PB, ATP5PF, ATP5PO, ATP6AP2, ATP6V0B, ATP6V1E1, ATP6V1F, ATP6V1G1, ATRX, ATXN10, AUP1, AURKAIP1, AXL, B2M, BACH1, BAD, BAG1, BAZ1A, BBX, BCAP29, BCAT2, BCCIP, BCKDK, BCL7C, BCLAF1, BECN1, BET1, BGN, BHLHE40, BICC1, BIRC2, BLTP3B, BLVRB, BNIP3, BNIP3L, BOD1L1, BOK, BPTF, BRD2, BRD4, BRD7, BRD9, BRI3, BRWD1, BST2, BTF3, BTF3L4, BTG3, BUD23, BUD31, BZW1, BZW2, C11orf58, C12orf57, C15orf40, C18orf21, C19orf53, C1QBP, C1QTNF1, C1orf122, C1orf198, C1orf21, C21orf91, C5orf24, C6orf62, C9orf78, CACYBP, CALCOCO2, CALD1, CALM1, CALM3, CALR, CALU, CAMK2D, CAMTA2, CANX, CAP1, CAPG, CAPN2, CAPNS1, CAPRIN1, CAPZA1, CAPZA2, CAPZB, CARHSP1, CARS1, CASP3, CAST, CAV2, CAVIN1, CAVIN3, CBX3, CBX5, CCAR1, CCDC124, CCDC142, CCDC25, CCDC34, CCDC50, CCDC59, CCDC80, CCDC88A, CCDC9, CCDC90B, CCL2, CCN1, CCN2, CCN3, CCNB1IP1, CCND1, CCND2, CCND3, CCNG1, CCNI, CCNL1, CCNL2, CCNY, CCPG1, CCSER2, CCT3, CCT4, CCT5, CCT6A, CCT7, CCT8, CD151, CD164, CD44, CD47, CD63, CD79A, CD81, CD9, CDC34, CDC37, CDC42, CDC42BPA, CDC42EP3, CDC42EP5, CDC50A, CDC5L, CDH11, CDH2, CDK2AP1, CDKN1A, CDV3, CEBPB, CEP170, CERCAM, CERS2, CETN3, CFAP298-TCP10L, CFAP36, CFAP69, CFDP1, CFL1, CFL2, CGGBP1, CHCHD1, CHD1, CHIC2, CHID1, CHLSN, CHMP2A, CHMP4B, CHRAC1, CHRDL1, CIAO2B, CIB1, CIRSR, CISD2, CISD3, CITED2, CLDN1, CLDND1, CLEC11A, CLEC14A, CLIC4, CLINT1, CLIP1, CLTA, CLTB, CLTC, CLU, CMAS, CMC1, CMPK1, CNBP, CNEP1R1, CNIH1, CNIH4, CNN1, CNN2, CNN3, COL14A1, COL15A1, COL1A1, COL1A2, COL3A1, COL4A2, COL5A1, COL5A2, COL6A1, COL8A1, COPA, COPB1, COPB2, COPS2, COPS3, COPS6, COPZ2, CORO1B, COX20, COX4I1, COX4I2, COX5A, COX5B, COX6A1, COX7A1, COX7A2, COX7A2L, COX7B, COX7C, COX8A, COXFA4, CPNE1, CPNE3, CREB3, CREB3L1, CREB3L2, CRIM1, CRK, CRLF1, CRTAP, CRYAB, CS, CSDE1, CSNK1A1, CSNK1D, CSNK2A2, CSRP1, CSRP2, CST3, CSTB, CTDNEP1, CTDSP2, CTNNA1, CTNNB1, CTSA, CTSB, CTSC, CTSD, CTSF, CTSH, CTSV, CTTN, CUEDC2, CUL1, CUL3, CUTA, CUX1, CWC15, CXCL2, CXXC5, CYB5A, CYBA, CYBRD1, CYC1, CYCS, CYP1B1, CYP20A1, CYP51A1, CZIB, DAB2, DAG1, DARS1, DAZAP1, DBI, DBN1, DBNDD2, DCAF7, DCBLD2, DCN, DCTN2, DCTN3, DCXR, DDAH1, DDAH2, DDIT4, DDOST, DDRGK1, DDX17, DDX21, DDX24, DDX3X, DDX46, DDX5, DDX6, DEAF1, DEGS1, DEK, DENND2B, DENND2C, DENR, DERL1, DERL2, DES, DHX36, DHX9, DIABLO, DIAPH2, DKK3, DLGAP4, DNAJA1, DNAJA2, DNAJB4, DNAJB6, DNAJC1, DNAJC10, DNAJC5, DNAJC8, DNASE1L1, DPCD, DPM1, DPY30, DPYSL3, DRAP1, DST, DSTN, DTD1, DUSP1, DUT, DYNC1I2, DYNC1LI1, DYNC1LI2, DYNLL1, DYNLT1, DYNLT3, EAPP, ECHS1, ECM1, ECM2, EEA1, EEF1A1, EEF1B2, EEF1D, EEF1G, EEF2, EFEMP2, EFR3A, EGR1, EHBP1L1, EIF1, EIF1AX, EIF1B, EIF2A, EIF2AK2, EIF2S2, EIF3A, EIF3D, EIF3E, EIF3F, EIF3G, EIF3H, EIF3I, EIF3J, EIF3L, EIF3M, EIF4A1, EIF4A2, EIF4A3, EIF4B, EIF4E, EIF4EBP1, EIF4G2, EIF4G3, EIF4H, EIF5B, ELAVL1, ELF2, ELK3, ELOB, ELOC, ELOVL6, EMC2, EMC3, EMC7, EMG1, EMILIN1, EMP1, EMP3, ENAH, ENHO, ENO1, ENY2, EPAS1, EPB41L2, EPRS1, EPS15, ERBB3, ERBIN, ERG28, ERGIC3, ERH, ERLEC1, ERO1A, ERP44, ESD, ESM1, ETF1, ETFA, ETV1, EVA1B, EVI5, EXOC1, EZR, F3, FAABTP, FABP3, FADS2, FADS3, FAM111A, FAM114A1, FAM13C, FAM162A, FAM177A1, FAM204A, FAM32A, FAM3A, FAM3C, FAM89B, FARP1, FASN, FBL, FBLIM1, FBN1, FBXO22, FBXO32, FBXO39, FCGRT, FDFT1, FDPS, FDX1, FER, FERMT2, FGF2, FH, FHL1, FHL2, FHL3, FIBP, FILIP1L, FKBP10, FKBP14, FKBP2, FKBP3, FKBP7, FKBP8, FKBP9, FLAD1, FLII, FLNA, FLNB, FLOT1, FMOD, FN1, FNDC3A, FNDC3B, FOS, FOXP1, FOXS1, FSTL1, FSTL3, FTL, FUNDC1, FUNDC2, FXR1, FYN, G3BP1, G3BP2, G6PD, GADD45A, GADD45B, GADD45G, GALK1, GALK2, GALNT1, GAMT, GARIN5A, GARS1, GATD1, GDI2, GET3, GFUS, GGCX, GGNBP2, GHITM, GINM1, GJA1, GLIPR2, GLMP, GLRX3, GLS, GLT8D1, GLUD1, GMPS, GNAI1, GNAI2, GNAI3, GNB1, GNB2, GNG10, GOLGA7, GOLGB1, GOLIM4, GOLT1B, GORASP2, GPI, GPS2, GPX1, GPX4, GPX8, GRB2, GRN, GRSF1, GSK3B, GSN, GSPT1, GSTM3, GSTO1, GTF2B, GTF2E2, GTF2H5, H2AJ, H2AZ1, H3-3A, HACD1, HACD2, HACD4, HADHA, HADHB, HBP1, HBQ1, HDAC2, HDGF, HDGFL3, HEBP1, HECTD1, HERC5, HERC6, HERPUD1, HERPUD2, HES1, HIF1A, HIGD1A, HIGD2A, HINT1, HK1, HM13, HMG20B, HMGB2, HMGCS1, HMGN3, HNRNPA1, HNRNPA2B1, HNRNPD, HNRNPDL, HNRNPH1, HNRNPH3, HNRNPK, HNRNPLL, HNRNPM, HNRNPR, HNRNPU, HOOK3, HP1BP3, HPS5, HRAS, HSBP1, HSD11B1L, HSD17B10, HSD3B7, HSP90AB1, HSP90B1, HSPA4, HSPA5, HSPA8, HSPB1, HSPB6, HSPD1, HSPE1, HSPG2, HTRA1, HYPK, IAH1, IARS1, ICAM1, ID1, ID2, ID3, IDH1, IDH2, IDI1, IER3, IFI30, IFI44L, IFIT1, IFIT5, IFITM3, IFNGR2, IFT20, IGF2BP2, IGFBP2, IGFBP4, IGFBP7, IK, IKBIP, IL11, IL6ST, ILF2, ILK, INHBA, INSIG1, IPO4, IPO5, IQGAP1, IRF3, IRF7, ISCU, ISG15, ISLR, ISM1, ITGA5, ITGA8, ITGAV, ITGB1, ITM2B, ITM2C, JAG1, JAK1, JDP2, JMJD1C, JMJD8, JPT1, KANK2, KARS1, KCMF1, KCNAB3, KCTD10, KDELR2, KDELR3, KGD4, KIF1B, KIF1C, KIF2A, KIF5B, KIFAP3, KIN, KLF3, KLF4, KLF6, KLF7, KLHDC2, KMT2E, KPNA4, KPNB1, KRAS, KRTCAP2, KTN1, LAMA4, LAMB1, LAMC1, LAMP1, LAMP2, LAMTOR1, LAMTOR2, LAMTOR3, LAMTOR5, LAP3, LAPTM4A, LARP1, LASP1, LDLR, LENG8, LEPROT, LEPROTL1, LGALS1, LGALS3, LGALS3BP, LGMN, LHFPL6, LIMA1, LIMCH1, LIMS2, LITAF, LLPH, LMAN1, LMAN2, LMNA, LMOD1, LOX, LOXL1, LOXL2, LRP10, LRPAP1, LRRFIP1, LSAMP, LSM14A, LSM7, LSM8, LTBP1, LTBP2, LUC7L3, LUM, LUZP1, LXN, LY96, M6PR, MACF1, MAGED1, MAGOH, MAGT1, MANF, MAP1A, MAP1B, MAP1LC3A, MAP1LC3B, MAP2K2, MAP2K3, MAP3K8, MAP4, MAP4K4, MAP4K5, MAP7D1, MAPK12, MAPK1IP1L, MAPK6, MAPKAPK2, MAPRE1, MARCKS, MAT2A, MAT2B, MAX, MBD2, MBNL1, MCCC1, MCRIP1, MCUB, MDH1, MDM2, MEA1, MED13L, MED31, MED4, MEF2A, MESD, MESP2, METAP2, METTL9, MEX3D, MFAP1, MFAP4, MFAP5, MFF, MFGE8, MFRP, MGAT4A, MGMT, MGP, MGST1, MGST3, MICOS13, MICU2, MIEN1, MIER1, MIF, MIMS2, MISP3, MLF2, MMADHC, MMD, MMP2, MMP23B, MOB4, MORF4L1, MORF4L2, MPC2, MPHOSPH8, MRC2, MRPL11, MRPL13, MRPL17, MRPL18, MRPL2, MRPL20, MRPL22, MRPL24, MRPL3, MRPL33, MRPL37, MRPL38, MRPL40, MRPL43, MRPL52, MRPL55, MRPL57, MRPS10, MRPS15, MRPS18B, MRPS18C, MRPS21, MRPS24, MRPS26, MRPS7, MSL3, MSMO1, MSN, MSRB3, MT-ATP6, MT-CO1, MT-CO2, MT-CO3, MT-CYB, MT-ND1, MT-ND2, MT-ND3, MT-ND4, MT-ND5, MT-ND6, MTCH1, MTDH, MTERF3, MTURN, MVB12A, MVD, MVP, MX1, MX2, MXD4, MXRA8, MYCBP2, MYDGF, MYH11, MYL12A, MYL6, MYL9, MYLK, MYO1C, MYO1D, MYO1E, MYO5A, MYOF, NAA20, NABP2, NAGK, NAMPT, NANS, NAP1L1, NAP1L4, NARS1, NAXE, NCK1, NCKAP1, NDFIP1, NDUFA1, NDUFA10, NDUFA11, NDUFA13, NDUFA2, NDUFA5, NDUFA8, NDUFA9, NDUFAB1, NDUFAF3, NDUFB10, NDUFB11, NDUFB2, NDUFB3, NDUFB4, NDUFB6, NDUFB7, NDUFB8, NDUFB9, NDUFC2, NDUFS2, NDUFS3, NDUFS4, NDUFS5, NDUFV1, NDUFV2, NECTIN3, NEDD8, NEDD9, NEK7, NELFE, NENF, NET1, NEXN, NFE2L2, NFIC, NFKBIA, NFKBIB, NFKBIZ, NFU1, NIBAN1, NIFK, NIN, NIPBL, NIPSNAP3A, NME1, NME2, NOL7, NONO, NOP10, NOP53, NOP58, NOTCH2, NOVA1, NPC2, NPEPPS, NPM1, NPTN, NPY, NQO2, NR2F2, NRAS, NRBP1, NRG1, NSA2, NSMCE1, NTAN1, NUB1, NUCKS1, NUCLEOLIN, NUDC, NUDT21, NUDT3, NUFIP2, NUP50, NUPR1, NUTF2, OAS2, OAZ1, OAZ2, OLA1, OPTN, OSBPL9, OSTC, OSTF1, OTUB1, OXA1L, P3H1, P4HA1, P4HA2, P4HB, PABPN1, PAFAH1B1, PAIP1, PAIP2, PAK2, PALLD, PALM2AKAP2, PAPOLA, PAPSS1, PARK7, PARP8, PARVA, PAWR, PBDC1, PCBD1, PCBP1, PCBP2, PCDH17, PCGF5, PCM1, PCMT1, PCNP, PCOLCE, PCP4L1, PCSK1N, PCYT1A, PDAP1, PDCD10, PDCD5, PDCD6, PDE1A, PDHA1, PDIA3, PDIA6, PDK1, PDLIM1, PDLIM5, PDLIM7, PEA15, PEDS1, PEF1, PEG10, PELO, PFDN1, PFDN2, PFDN4, PFDN6, PFKL, PFN1, PFN2, PGAM1, PGD, PGK1, PGLS, PGP, PHB1, PHF11, PHF20L1, PHF5A, PHGDH, PHLDA2, PHLDB1, PHLDB2, PHYH, PI4K2B, PICALM, PIGC, PITPNB, PJA2, PKDCC, PKN2, PLA2G4A, PLAC9, PLAU, PLEC, PLEKHF1, PLEKHO1, PLK2, PLOD1, PLOD2, PLOD3, PLP2, PLPP1, PLS3, PLSCR1, PLSCR3, PLXDC2, PMAIP1, PMEPA1, PML, PNISR, PNN, PNO1, PNRC1, PNRC2, POLB, POLE4, POLR1D, POLR1F, POLR2D, POLR2E, POLR2F, POLR2G, POLR2I, POMP, PON2, POP7, POSTN, PPA1, PPIB, PPIC, PPIG, PPOX, PPP1CA, PPP1CB, PPP1CC, PPP1R12A, PPP1R14B, PPP1R18, PPP1R21, PPP1R35, PPP2CA, PPP2CB, PPP2R1A, PPP2R5E, PPP4C, PPP4R2, PPP4R3B, PRDX1, PRDX2, PRDX3, PRDX4, PRDX5, PRELP, PRKAR1A, PRKCSH, PRMT1, PROS1, PRP4K, PRPF40A, PRPF6, PRR13, PRRC2C, PRRX1, PRRX2, PRXL2A, PSAP, PSAT1, PSIP1, PSMA1, PSMA3, PSMA4, PSMA5, PSMA6, PSMA7, PSMB1, PSMB2, PSMB3, PSMB4, PSMB7, PSMB8, PSMC3, PSMC4, PSMC5, PSMC6, PSMD1, PSMD13, PSMD14, PSMD2, PSMD4, PSMD7, PSMD8, PSME1, PSME2, PSMG4, PSPH, PTBP1, PTBP3, PTGES, PTGES3, PTGR3, PTGS2, PTOV1, PTP4A1, PTP4A2, PTPA, PTPN11, PTPN12, PTPN13, PTPN18, PTTG1IP, PUF60, PXK, PYCR1, PYGL, QARS1, QDPR, QKI, QRICH1, RAB10, RAB11A, RAB11B, RAB18, RAB1A, RAB34, RAB5A, RAB5C, RAB6A, RAB7A, RABAC1, RABEP1, RAC1, RAC3, RACK1, RAD21, RAD23B, RAI14, RALA, RALBP1, RALY, RAMP1, RANBP1, RAP1A, RAP1B, RARRES1, RARRES2, RARS1, RASA1, RASA3, RASAL2, RB1CC1, RBBP7, RBFOX2, RBM14, RBM25, RBM39, RBM42, RBM8A, RBMS1, RBMS2, RBMS3, RBPJ, RBPMS, RBX1, RCAN2, RCN2, RDX, REEP3, REEP5, RELA, REM1, RER1, REX1BD, REXO2, RFESD, RFK, RFNG, RFXANK, RHEB, RHOA, RHOB, RHOD, RIDA, RIOK3, RNASE4, RNF10, RNF11, RNF13, RNF146, RNF181, RNF19A, RNF7, RNFT1, RNH1, RNMT, RNPEP, RNPS1, ROBO1, ROCK1, ROMO1, RPA3, RPL10, RPL11, RPL15, RPL17-C18orf32, RPL18, RPL18A, RPL19, RPL21, RPL22, RPL22L1, RPL23, RPL24, RPL26, RPL26L1, RPL27, RPL27A, RPL28, RPL29, RPL3, RPL30, RPL31, RPL32, RPL34, RPL35, RPL36A-HNRNPH2, RPL36AL, RPL37, RPL37A, RPL38, RPL39, RPL4, RPL5, RPL6, RPL7, RPL7L1, RPL8, RPLP0, RPLP2, RPN1, RPS11, RPS12, RPS13, RPS15, RPS16, RPS17, RPS18, RPS2, RPS20, RPS21, RPS23, RPS25, RPS27A, RPS28, RPS3A, RPS4X, RPS5, RPS6, RPS8, RPS9, RPSA, RRAGC, RRAS, RRBP1, RSL1D1, RSL24D1, RSRC2, RSU1, RTF1, RTN4, RTRAF, RWDD1, RYK, S100A10, S100A11, S100A4, S100A6, SAP18, SAR1A, SARS1, SASH1, SAT1, SCAF11, SCAND1, SCARB2, SCD, SCP2, SDC2, SDCBP, SDF2, SDF4, SDHB, SDHC, SDHD, SEC11A, SEC13, SEC22B, SEC24D, SEC31A, SEC61A1, SEC61B, SEC61G, SEC62, SEC63, SELENOF, SELENOH, SELENOM, SELENOS, SELENOT, SELENOW, SEMA3C, SEPTIN11, SEPTIN2, SEPTIN7, SERBP1, SERF2, SERINC1, SERINC3, SERP1, SERPINB6, SERPINE1, SERPINE2, SERPINH1, SERTAD1, SF3B1, SF3B2, SF3B6, SFPQ, SFRP1, SFRP2, SFRP4, SFT2D1, SGCE, SH3BGR, SH3BGRL3, SH3GLB1, SHISA4, SHISA5, SIX3, SKIC8, SKIL, SKP1, SLC10A3, SLC16A3, SLC1A5, SLC25A1, SLC25A17, SLC25A3, SLC25A4, SLC25A5, SLC33A2, SLC38A2, SLC3A2, SLC40A1, SLC71A2, SLIRP, SLK, SLMAP, SMAD7, SMAD9, SMAP1, SMAP2, SMARCA5, SMARCD3, SMARCE1, SMC1A, SMC3, SMC6, SMCHD1, SMDT1, SMIM15, SMIM19, SMS, SMTN, SNF8, SNRNP25, SNRNP70, SNRPC, SNRPD1, SNRPD2, SNRPE, SNRPF, SNTB2, SNU13, SNW1, SNX14, SNX18, SNX2, SNX3, SNX6, SNX9, SOD1, SOD2, SON, SP110, SPAG8, SPAG9, SPARC, SPATS2L, SPCS1, SPCS2, SPCS3, SPON2, SPTBN1, SQLE, SQSTM1, SRGAP1, SRI, SRP14, SRP19, SRP72, SRP9, SRPK1, SRPRA, SRRM1, SRRM2, SRSF10, SRSF11, SRSF3, SRSF4, SRSF6, SRSF7, SSB, SSPN, SSR1, SSR2, SSR3, SSR4, SSRP1, ST13, ST6GALNAC4, ST8SIA1, STAG2, STARD4, STAT1, STEAP1, STK38L, STOM, STOML2, STPG4, STRAP, STRN3, STUB1, STX11, STX12, STX8, SUCLG1, SUCLG2, SUGT1, SUMF1, SUMO1, SUMO2, SUPT4H1, SURF4, SVEP1, SWI5, SYAP1, SYF2, SYNCRIP, SYNPO2, SYPL1, SYS1, SZRD1, TAB2, TAF10, TAF1D, TAGLN, TALDO1, TARS1, TAX1BP1, TAX1BP3, TBC1D20, TBC1D9B, TBCA, TCEA1, TCEA2, TCEA3, TCF25, TCP1, TEAD1, TENT5A, TERF2IP, TFG, TFPI2, TGFBR2, TGIF1, TGIF2-RAB5IF, THBS1, THOC2, THOC7, THRAP3, THYN1, TIAL1, TIMM10, TIMM8B, TIMP1, TIPARP, TJP1, TKT, TLE1, TLE5, TLN1, TM2D1, TM9SF2, TM9SF3, TMA7, TMBIM6, TMCO1, TMED10, TMED3, TMED4, TMED5, TMED7, TMEM106B, TMEM106C, TMEM11, TMEM129, TMEM147, TMEM160, TMEM165, TMEM200A, TMEM205, TMEM208, TMEM223, TMEM248, TMEM263, TMEM45A, TMEM47, TMEM50A, TMEM50B, TMEM59, TMEM59L, TMEM60, TMEM70, TMEM98, TMEM9B, TMSB10, TMSB4X, TNC, TNFSF12, TNIP1, TNS1, TOB2, TOMM20, TOMM7, TOP1, TOP2B, TOPORS, TPD52L2, TPI1, TPM1, TPM3, TPM4, TPP1, TPR, TPRG1L, TPT1, TRA2B, TRAM1, TRAPPC3, TRAPPC4, TRAPPC5, TRIM22, TRIM25, TRIM8, TRIR, TRMT112, TSKU, TSLIG3A, TSPAN3, TSPAN31, TSPAN6, TSPO, TTC3, TTLL7, TUBA1B, TUBB, TUBB2B, TUBB6, TXNDC15, TXNDC17, TXNDC5, TXNDC9, TXNIP, TXNL1, TXNL4A, TXNRD1, U2SURP, UAP1, UBAP2, UBAP2L, UBB, UBC, UBE2A, UBE2B, UBE2D2, UBE2D3, UBE2H, UBE2K, UBE2L6, UBE2M, UBE2NL, UBE2R2, UBE2S, UBE2V1, UBL5, UBXN1, UBXN4, UBXN6, UCHL1, UCHL5, UFC1, UGP2, UNC50, UQCC3, UQCR10, UQCRC1, UQCRC2, UQCRFS1, UQCRQ, UROD, USO1, USP14, USP16, USP18, USP53, USP8, USP9X, UTRN, VAMP5, VAPA, VASN, VASP, VAT1, VBP1, VCAN, VCL, VCP, VDAC1, VDAC2, VDAC3, VEGFC, VEZF1, VGLL3, VIM, VKORC1, VLDLR, VMP1, VPS25, VPS28, VPS29, VPS35, VPS36, VPS4B, VPS51, VSTM4, VTI1B, WAC, WARS1, WASF2, WASHC3, WASL, WBP4, WDR1, WDR45, WDR83OS, WFDC1, WNT5B, WSB1, WTAP, WWTR1, XBP1, XPO4, XRN2, XTBD1, YAP1, YBX1, YBX3, YIF1A, YIPF2, YIPF3, YIPF4, YIPF5, YKT6, YPEL3, YTHDF2, YWHAB, YWHAH, YWHAQ, YWHAZ, YY1, ZC2HC1A, ZC3H15, ZCCHC24, ZCRB1, ZDHHC20, ZEB2, ZFAND5, ZFAND6, ZFP36, ZFP36L1, ZFPL1, ZMAT3, ZMYND11, ZNF277, ZNF511, ZNFX1, ZNHIT1, ZNHIT6, ZRANB2, ZYX

Column: 441_2024_3933_MOESM1_ESM.xlsx-LVSC_RPS18_C3-Genes
Genes (2073): AAK1, ABHD17A, ABI1, ACADM, ACAP2, ACAT1, ACAT2, ACBD3, ACIN1, ACKR3, ACLY, ACOT13, ACOX1, ACP4, ACSL4, ACTA2, ACTB, ACTG1, ACTG2, ACTN1, ACTN4, ACTR10, ACTR2, ACTR3, ACYP1, ADAM19, ADAM9, ADH5, ADI1, ADM, ADRM1, AEBP1, AEBP2, AFAP1, AFF4, AGTR1, AHR, AIMP1, AK4, AKAP9, AKR1A1, ALAS1, ALCAM, ALDOA, ALKAL1, ALYREF, AMOTL2, ANAPC13, ANAPC15, ANKFY1, ANKHD1, ANKRD1, ANKRD12, ANKRD13A, ANKRD39, ANO6, ANTKMT, ANTXR1, ANTXR2, ANXA1, ANXA2, ANXA4, ANXA5, ANXA6, ANXA7, AOPEP, AP1S1, AP1S2, AP2B1, AP2M1, AP2S1, AP3B1, AP3S1, APBB3, APC, APH1A, APIP, APLP2, APOOL, APP, APPL1, APRT, ARCN1, AREG, ARF1, ARF4, ARF5, ARF6, ARFGAP3, ARFIP1, ARGLU1, ARHGAP1, ARHGAP21, ARHGAP29, ARHGAP42, ARHGAP5, ARHGDIA, ARHGEF2, ARID1B, ARID4A, ARID4B, ARID5B, ARL1, ARL3, ARL6IP5, ARL8B, ARMC1, ARMC10, ARNT, ARPC1B, ARPC2, ARPC3, ARPC4, ARPC5, ARPC5L, ASCC3, ASH1L, ASNS, ASPDH, ASPH, ASPN, ASRGL1, ATF3, ATF4, ATF6, ATG3, ATL3, ATP1B1, ATP2A2, ATP2B4, ATP5F1A, ATP5F1C, ATP5F1D, ATP5IF1, ATP5MC1, ATP5MC2, ATP5MC3, ATP5ME, ATP5MG, ATP5MK, ATP5PB, ATP5PF, ATP5PO, ATP6AP2, ATP6V0B, ATP6V1E1, ATP6V1F, ATP6V1G1, ATRX, ATXN10, ATXN2, AUP1, AURKAIP1, AXL, B2M, B3GNT2, BACH1, BAD, BAG1, BAZ1A, BBX, BCAP29, BCAS4, BCAT1, BCAT2, BCCIP, BCKDK, BCL10, BCL7C, BCLAF1, BECN1, BET1, BGN, BHLHE40, BICC1, BIRC2, BLTP3B, BLVRB, BNIP3, BNIP3L, BOD1L1, BOK, BPNT2, BPTF, BRD2, BRD4, BRD7, BRD9, BRI3, BRWD1, BST2, BTF3, BTF3L4, BTG3, BUD23, BUD31, BZW1, BZW2, C11orf58, C12orf57, C15orf40, C18orf21, C19orf53, C1QBP, C1QTNF1, C1orf122, C1orf198, C1orf21, C21orf91, C5orf24, C6orf62, C9orf78, CACYBP, CALCOCO2, CALD1, CALHM5, CALM1, CALM3, CALR, CALU, CAMK2D, CAMSAP2, CAMTA2, CANX, CAP1, CAPG, CAPN2, CAPNS1, CAPRIN1, CAPZA1, CAPZA2, CAPZB, CARHSP1, CASP3, CASP6, CAST, CAV2, CAVIN1, CAVIN3, CBLB, CBX3, CCAR1, CCDC124, CCDC142, CCDC25, CCDC34, CCDC50, CCDC59, CCDC80, CCDC88A, CCDC9, CCDC90B, CCL2, CCL5, CCN1, CCN2, CCN3, CCND1, CCND2, CCND3, CCNG1, CCNI, CCNL1, CCNL2, CCNY, CCPG1, CCSER2, CCT3, CCT4, CCT5, CCT6A, CCT7, CCT8, CD151, CD164, CD2AP, CD44, CD47, CD63, CD79A, CD81, CD9, CDC34, CDC37, CDC42, CDC42BPA, CDC42EP3, CDC42EP5, CDC50A, CDC5L, CDH11, CDH2, CDK2AP1, CDK6, CDKN1A, CDV3, CEBPB, CEP170, CERCAM, CERS2, CETN3, CFAP298-TCP10L, CFAP36, CFAP69, CFDP1, CFL1, CFL2, CGGBP1, CHCHD1, CHD1, CHD3, CHD9, CHIC2, CHID1, CHLSN, CHMP2A, CHMP4B, CHRAC1, CHRDL1, CHSY1, CIAO2B, CIB1, CIRSR, CISD2, CISD3, CITED2, CLDN1, CLDND1, CLEC14A, CLIC4, CLINT1, CLIP1, CLTA, CLTB, CLTC, CLU, CMAS, CMC1, CMPK1, CNBP, CNEP1R1, CNIH1, CNIH4, CNN1, CNN2, CNN3, CNOT4, CNOT7, COL12A1, COL14A1, COL15A1, COL1A1, COL1A2, COL3A1, COL4A2, COL5A1, COL5A2, COL6A1, COL8A1, COMMD2, COPA, COPB1, COPB2, COPG1, COPS2, COPS3, COPS6, COPZ2, CORO1B, CORO1C, COX20, COX4I1, COX4I2, COX5A, COX5B, COX6A1, COX7A2, COX7A2L, COX7B, COX7C, COX8A, COXFA4, CPEB2, CPEB4, CPNE1, CPNE3, CREB3, CREB3L1, CREB3L2, CREG1, CRIM1, CRK, CRLF1, CRLS1, CRTAP, CRYAB, CS, CSDE1, CSNK1A1, CSNK1D, CSNK2A2, CSRP1, CSRP2, CST3, CSTB, CTBP1, CTDNEP1, CTDSP2, CTNNA1, CTNNB1, CTNND1, CTSA, CTSB, CTSC, CTSD, CTSF, CTSH, CTSV, CTTN, CUEDC2, CUL1, CUL3, CUTA, CUX1, CWC15, CXCL2, CXXC5, CYB5A, CYBA, CYBRD1, CYC1, CYCS, CYP1B1, CYP20A1, CYP51A1, CZIB, DAB2, DAG1, DARS1, DAZAP1, DBI, DBN1, DBNDD2, DCAF7, DCBLD2, DCN, DCTN2, DCTN3, DCTN6, DCUN1D5, DCXR, DDAH1, DDAH2, DDIT4, DDOST, DDX17, DDX21, DDX24, DDX3X, DDX46, DDX5, DDX6, DEAF1, DEGS1, DEK, DENND2B, DENND2C, DENR, DERL1, DERL2, DES, DHX29, DHX36, DHX9, DIABLO, DIAPH2, DICER1, DKK3, DLD, DLGAP4, DNAJA1, DNAJA2, DNAJB4, DNAJB6, DNAJC1, DNAJC10, DNAJC5, DNAJC8, DNASE1L1, DPCD, DPM1, DPY30, DPYSL3, DRAP1, DSC2, DST, DSTN, DTD1, DUSP1, DUT, DYNC1I2, DYNC1LI1, DYNC1LI2, DYNLL1, DYNLT1, DYNLT3, EAPP, ECHS1, ECM1, ECM2, EEA1, EEF1A1, EEF1B2, EEF1D, EEF1G, EEF2, EFEMP2, EFR3A, EGR1, EHBP1L1, EIF1, EIF1AX, EIF1B, EIF2A, EIF2AK2, EIF2AK4, EIF2S2, EIF3A, EIF3D, EIF3E, EIF3F, EIF3G, EIF3H, EIF3I, EIF3J, EIF3L, EIF3M, EIF4A1, EIF4A2, EIF4A3, EIF4B, EIF4E, EIF4EBP1, EIF4G2, EIF4G3, EIF4H, EIF5B, ELAVL1, ELF2, ELK3, ELOB, ELOC, ELOVL6, EMC2, EMC3, EMC7, EMG1, EMILIN1, EML4, EMP1, EMP3, ENAH, ENDOV, ENHO, ENO1, ENY2, EP300, EPAS1, EPB41L2, EPDR1, EPRS1, EPS15, ERBB3, ERBIN, ERGIC2, ERGIC3, ERH, ERLEC1, ERO1A, ERP44, ESD, ESM1, ESYT2, ETF1, ETFA, ETV1, EVI5, EXOC1, EXOC5, EXT1, EZR, F3, FAABTP, FABP3, FADS3, FAF2, FAM111A, FAM114A1, FAM114A2, FAM13C, FAM162A, FAM168B, FAM177A1, FAM204A, FAM32A, FAM3A, FAM3C, FAM89B, FARP1, FASN, FBLIM1, FBN1, FBXL5, FBXO11, FBXO22, FBXO30, FBXO32, FBXO39, FBXW11, FCGRT, FDFT1, FDPS, FDX1, FER, FERMT1, FERMT2, FGF2, FHL1, FHL2, FHL3, FIBP, FILIP1L, FKBP10, FKBP14, FKBP2, FKBP3, FKBP7, FKBP8, FKBP9, FLAD1, FLII, FLNA, FLNB, FMOD, FN1, FNDC3A, FNDC3B, FOLR2, FOS, FOXP1, FOXS1, FRZB, FSTL1, FSTL3, FTL, FUNDC1, FUNDC2, FXR1, FYN, G3BP1, G3BP2, G6PD, GADD45A, GADD45B, GADD45G, GALK1, GALK2, GALNT1, GAMT, GARIN5A, GARS1, GAS6, GATD1, GBE1, GDI2, GET3, GFUS, GGCX, GGH, GGNBP2, GHITM, GINM1, GJA1, GLG1, GLIPR1, GLIPR2, GLMP, GLRX3, GLS, GLT8D1, GLUD1, GNAI1, GNAI2, GNAI3, GNB1, GNB2, GNG10, GNPDA2, GNS, GOLGA7, GOLGB1, GOLIM4, GOLT1B, GORASP2, GPBP1, GPI, GPS2, GPX1, GPX4, GPX8, GRB2, GRN, GRSF1, GSK3B, GSN, GSPT1, GSTM3, GSTO1, GTF2B, GTF2E2, GTF2H5, GTF2I, GYG1, H2AJ, H2AZ1, H3-3A, HACD1, HACD2, HACD4, HADHB, HBP1, HBQ1, HBS1L, HDAC2, HDAC7, HDGF, HDGFL3, HDIP1, HEBP1, HECTD1, HERPUD1, HERPUD2, HES1, HIF1A, HIGD1A, HIGD2A, HINT1, HK1, HM13, HMG20B, HMGB2, HMGCS1, HMGN3, HNRNPA1, HNRNPA2B1, HNRNPD, HNRNPDL, HNRNPH1, HNRNPH3, HNRNPK, HNRNPLL, HNRNPM, HNRNPR, HNRNPU, HOOK3, HP1BP3, HPS5, HRAS, HSBP1, HSD11B1L, HSD17B10, HSD17B4, HSD3B7, HSDL2, HSP90AB1, HSP90B1, HSPA4, HSPA5, HSPA8, HSPB1, HSPB6, HSPD1, HSPE1, HSPG2, HTRA1, HYCC1, HYPK, IAH1, IARS1, ICAM1, ID2, ID3, IDH1, IDH2, IDI1, IER3, IFI30, IFI44L, IFIT1, IFIT5, IFITM3, IFNGR2, IFT20, IGF2BP2, IGFBP2, IGFBP4, IGFBP7, IK, IKBIP, IL11, IL6ST, ILF2, ILK, IMMP1L, INHBA, INSIG1, IPO4, IPO5, IPO7, IQGAP1, IRF3, IRF7, ISCU, ISG15, ISLR, ISM1, ITFG1, ITGA1, ITGA2B, ITGA5, ITGA8, ITGAV, ITGB1, ITM2B, ITM2C, ITSN1, IVNS1ABP, JAG1, JAK1, JDP2, JKAMP, JMJD1C, JPT1, KANK2, KARS1, KCMF1, KCNAB3, KCTD10, KDELR2, KDELR3, KGD4, KIF1B, KIF1C, KIF2A, KIF5B, KIFAP3, KIN, KLF10, KLF3, KLF4, KLF6, KLF7, KLHDC2, KLHL24, KMT2E, KPNA4, KPNB1, KRAS, KRCC1, KRTCAP2, KTN1, LAMA4, LAMB1, LAMC1, LAMP1, LAMP2, LAMTOR1, LAMTOR2, LAMTOR3, LAMTOR5, LAP3, LAPTM4A, LARP1, LARS1, LASP1, LATS2, LDB1, LENG8, LEPROT, LEPROTL1, LGALS1, LGALS3, LGALS3BP, LGMN, LHFPL6, LIMA1, LIMCH1, LIMS2, LIN7C, LIPG, LITAF, LLPH, LMAN1, LMAN2, LMNA, LMO7, LMOD1, LOX, LOXL1, LOXL2, LRCH3, LRP10, LRPAP1, LRRFIP1, LSAMP, LSM14A, LSM3, LSM7, LSM8, LTBP1, LTBP2, LUC7L3, LUM, LUZP1, LXN, LY96, LYPLA1, M6PR, MACF1, MAGED1, MAGOH, MAGT1, MANF, MAP1A, MAP1B, MAP1LC3A, MAP1LC3B, MAP2K2, MAP2K3, MAP3K8, MAP4, MAP4K3, MAP4K4, MAP4K5, MAP7D1, MAPK1, MAPK12, MAPK1IP1L, MAPK6, MAPKAPK2, MAPRE1, MARCHF5, MARCKS, MAT2A, MAT2B, MAX, MBD2, MBNL1, MCCC1, MCRIP1, MCUB, MDH1, MDH2, MDM2, MDM4, MEA1, MED1, MED13L, MED31, MED4, MEF2A, MESD, MESP2, METAP2, METTL9, MEX3D, MFAP1, MFAP4, MFAP5, MFF, MFGE8, MFRP, MGAT4A, MGMT, MGP, MGST1, MGST3, MIB1, MICOS13, MICU2, MIEN1, MIER1, MIF, MIMS2, MISP3, MKKS, MLF2, MMADHC, MMD, MMP14, MMP2, MMP23B, MOB1A, MOB4, MOCS2, MORC2, MORF4L1, MORF4L2, MORN2, MPC2, MPDZ, MPHOSPH8, MRC2, MRPL11, MRPL13, MRPL15, MRPL17, MRPL18, MRPL2, MRPL20, MRPL22, MRPL24, MRPL3, MRPL33, MRPL37, MRPL38, MRPL40, MRPL43, MRPL52, MRPL55, MRPL57, MRPS10, MRPS15, MRPS18B, MRPS18C, MRPS21, MRPS24, MRPS26, MRPS7, MSL3, MSMO1, MSN, MSRB3, MT-ATP6, MT-CO1, MT-CO2, MT-CO3, MT-CYB, MT-ND1, MT-ND2, MT-ND3, MT-ND4, MT-ND5, MT-ND6, MTCH1, MTDH, MTERF3, MTURN, MVB12A, MVD, MVP, MX1, MX2, MXRA8, MYBL1, MYBPH, MYCBP2, MYDGF, MYH11, MYL12A, MYL6, MYL9, MYLK, MYO1C, MYO1D, MYO1E, MYO5A, MYOF, N4BP1, NAA20, NABP2, NAGK, NAMPT, NANS, NAP1L1, NAP1L4, NARS1, NAV3, NAXE, NBR1, NCK1, NCKAP1, NCOR2, NDFIP1, NDUFA1, NDUFA10, NDUFA11, NDUFA13, NDUFA2, NDUFA5, NDUFA8, NDUFA9, NDUFAB1, NDUFB10, NDUFB11, NDUFB2, NDUFB3, NDUFB4, NDUFB6, NDUFB7, NDUFB8, NDUFB9, NDUFC2, NDUFS2, NDUFS3, NDUFS4, NDUFS5, NDUFV1, NDUFV2, NECTIN3, NEDD1, NEDD8, NEDD9, NEK7, NELFE, NENF, NET1, NEXN, NFE2L2, NFIC, NFIL3, NFKBIA, NFKBIB, NFKBIZ, NFU1, NIBAN1, NIN, NIPA2, NIPBL, NIPSNAP3A, NME1, NME2, NOL4L, NOL7, NONO, NOP10, NOP58, NOTCH2, NOVA1, NPC2, NPEPPS, NPM1, NPTN, NPY, NQO2, NR2F1, NR2F2, NRAS, NRBP1, NRG1, NRP2, NSA2, NSMCE1, NTAN1, NUAK1, NUB1, NUCKS1, NUCLEOLIN, NUDC, NUDT21, NUDT3, NUFIP2, NUP50, NUPR1, NUTF2, OAS2, OAZ1, OAZ2, OGA, OLA1, OPTN, OSBPL8, OSBPL9, OSTC, OSTF1, OSTM1, OTUB1, P3H1, P4HA1, P4HA2, P4HB, PABPN1, PAFAH1B1, PAIP1, PAIP2, PAK2, PALLD, PALM2AKAP2, PAPOLA, PAPSS1, PAQR9, PARK7, PARP8, PARVA, PAWR, PBDC1, PBRM1, PCBD1, PCBP1, PCBP2, PCDH17, PCGF5, PCM1, PCMT1, PCMTD1, PCNP, PCOLCE, PCP4L1, PCSK1N, PCYT1A, PDAP1, PDCD10, PDCD5, PDCD6, PDE1A, PDHA1, PDIA3, PDIA4, PDIA6, PDK1, PDLIM1, PDLIM5, PDLIM7, PEA15, PEDS1, PEF1, PEG10, PELO, PFDN1, PFDN2, PFDN4, PFDN6, PFKL, PFN1, PFN2, PGAM1, PGAP2, PGK1, PGLS, PGP, PHB1, PHF11, PHF20L1, PHF5A, PHGDH, PHLDA2, PHLDB1, PHLDB2, PHTF2, PI4K2B, PICALM, PIGC, PIM1, PITPNB, PJA2, PKDCC, PKN2, PLA2G4A, PLAC9, PLAU, PLAUR, PLEC, PLEKHA3, PLEKHF1, PLEKHO1, PLK2, PLOD1, PLOD2, PLP2, PLPP1, PLS3, PLSCR1, PLSCR3, PLXDC2, PMAIP1, PMEPA1, PML, PNISR, PNN, PNO1, PNRC1, PNRC2, POLB, POLE4, POLR1D, POLR1F, POLR2D, POLR2E, POLR2F, POLR2G, POLR2I, POMP, PON2, POP7, POSTN, PPA1, PPHLN1, PPIB, PPIC, PPIG, PPP1CA, PPP1CB, PPP1CC, PPP1R12A, PPP1R14B, PPP1R18, PPP1R21, PPP1R35, PPP2CA, PPP2CB, PPP2R1A, PPP2R3C, PPP2R5E, PPP3CA, PPP4C, PPP4R2, PPP4R3A, PPP4R3B, PPP6C, PRDX1, PRDX2, PRDX3, PRDX4, PRDX5, PRELP, PRICKLE2, PRKAR1A, PRKCI, PRMT1, PROS1, PRP4K, PRPF40A, PRPF6, PRR13, PRRC1, PRRC2C, PRRX1, PRRX2, PRXL2A, PSAP, PSAT1, PSMA1, PSMA3, PSMA4, PSMA5, PSMA6, PSMA7, PSMB1, PSMB2, PSMB3, PSMB4, PSMB7, PSMB8, PSMC3, PSMC4, PSMC5, PSMC6, PSMD1, PSMD13, PSMD14, PSMD2, PSMD4, PSMD7, PSMD8, PSME1, PSME2, PSMG4, PSPH, PTBP1, PTBP3, PTGES, PTGES3, PTGIS, PTGR3, PTGS2, PTP4A1, PTP4A2, PTPA, PTPN11, PTPN12, PTPN13, PTPN18, PTTG1IP, PUF60, PUM1, PUM2, PXK, PYCR1, PYGL, QARS1, QKI, QRICH1, RAB10, RAB11A, RAB11B, RAB18, RAB1A, RAB1B, RAB31, RAB34, RAB5A, RAB5C, RAB6A, RAB7A, RABAC1, RABEP1, RAC1, RAC3, RACK1, RAD21, RAD23A, RAD23B, RAI14, RALA, RALBP1, RALY, RAMP1, RANBP1, RANBP2, RAP1A, RAP1B, RARA, RARRES1, RARRES2, RARS1, RASA1, RASA3, RASAL2, RASSF3, RB1CC1, RBBP7, RBFOX2, RBM14, RBM25, RBM39, RBM42, RBM5, RBM8A, RBMS1, RBMS2, RBMS3, RBMX, RBPJ, RBPMS, RBX1, RCAN2, RCN2, RDX, REEP3, REEP5, RELA, REM1, RER1, REX1BD, REXO2, RFESD, RFK, RFNG, RHBDF1, RHEB, RHOA, RHOB, RHOD, RHOQ, RIDA, RIOK3, RLBP1, RNASE4, RND3, RNF10, RNF11, RNF13, RNF146, RNF181, RNF19A, RNF19B, RNF7, RNFT1, RNH1, RNMT, RNPEP, RNPS1, ROBO1, ROCK1, ROCK2, ROMO1, RPA3, RPL10, RPL11, RPL15, RPL17-C18orf32, RPL18, RPL18A, RPL19, RPL21, RPL22, RPL22L1, RPL23, RPL24, RPL26, RPL26L1, RPL27, RPL27A, RPL28, RPL29, RPL3, RPL30, RPL31, RPL32, RPL34, RPL35, RPL36A-HNRNPH2, RPL36AL, RPL37, RPL37A, RPL38, RPL39, RPL4, RPL5, RPL6, RPL7, RPL7L1, RPL8, RPLP0, RPLP2, RPN1, RPS11, RPS12, RPS13, RPS15, RPS16, RPS17, RPS18, RPS2, RPS20, RPS21, RPS23, RPS25, RPS27A, RPS28, RPS3A, RPS4X, RPS5, RPS6, RPS8, RPS9, RPSA, RRAGC, RRAS, RRBP1, RSF1, RSL1D1, RSL24D1, RSRC2, RSU1, RTF1, RTN4, RTRAF, RWDD1, RYK, S100A10, S100A11, S100A2, S100A4, S100A6, SAMD4A, SAP18, SAR1A, SAR1B, SARAF, SARS1, SASH1, SAT1, SCAF11, SCAMP1, SCAND1, SCARB2, SCD, SCFD1, SCOC, SCP2, SDC2, SDCBP, SDF2, SDF4, SDHB, SDHC, SDHD, SEC11A, SEC11C, SEC13, SEC22B, SEC23A, SEC24D, SEC31A, SEC61A1, SEC61B, SEC61G, SEC62, SEC63, SELENOF, SELENOH, SELENOM, SELENOS, SELENOT, SELENOW, SEMA3C, SEPTIN11, SEPTIN2, SEPTIN7, SERBP1, SERF2, SERINC1, SERINC3, SERP1, SERPINB6, SERPINE1, SERPINE2, SERPINH1, SERTAD1, SERTAD3, SESTD1, SETD2, SF3A3, SF3B1, SF3B2, SF3B6, SFPQ, SFRP1, SFRP4, SFT2D1, SGCE, SH3BGR, SH3BGRL3, SH3GLB1, SHISA4, SHISA5, SHOC2, SIPA1L1, SIX3, SKA2, SKIC3, SKIC8, SKIL, SKP1, SLC10A3, SLC16A3, SLC25A1, SLC25A17, SLC25A3, SLC25A4, SLC25A5, SLC30A7, SLC30A9, SLC33A2, SLC38A2, SLC39A7, SLC3A2, SLC40A1, SLC71A2, SLIRP, SLK, SLMAP, SMAD7, SMAD9, SMAP1, SMAP2, SMARCA2, SMARCA4, SMARCA5, SMARCD3, SMARCE1, SMC1A, SMC2, SMC3, SMC6, SMCHD1, SMDT1, SMIM14, SMIM15, SMIM19, SMIM7, SMS, SMTN, SNF8, SNRNP25, SNRNP70, SNRPC, SNRPD1, SNRPD2, SNRPE, SNRPF, SNTB2, SNU13, SNW1, SNX14, SNX18, SNX2, SNX3, SNX6, SNX9, SOD1, SOD2, SON, SP110, SPAG8, SPAG9, SPARC, SPATS2L, SPCS1, SPCS2, SPCS3, SPG21, SPON2, SPPL2A, SPTBN1, SQLE, SQSTM1, SRGAP1, SRI, SRP14, SRP19, SRP72, SRP9, SRPK1, SRPRA, SRRM1, SRRM2, SRSF10, SRSF11, SRSF3, SRSF4, SRSF6, SRSF7, SRXN1, SS18L2, SSB, SSPN, SSR1, SSR2, SSR3, SSR4, SSRP1, ST13, ST6GALNAC4, ST8SIA1, STAG2, STAM2, STARD4, STAT1, STEAP1, STK17A, STK38L, STOM, STOML2, STPG4, STRAP, STRN3, STT3B, STUB1, STX11, STX12, STX8, SUCLG1, SUCLG2, SUGT1, SUMF1, SUMO1, SUMO2, SUPT4H1, SURF4, SVEP1, SWI5, SYAP1, SYF2, SYNCRIP, SYNPO2, SYPL1, SYS1, SZRD1, TAB2, TAF10, TAF1D, TAGLN, TALDO1, TARS1, TAX1BP1, TAX1BP3, TBC1D20, TBC1D9B, TBCA, TCEA1, TCEA2, TCEA3, TCF25, TCP1, TEAD1, TENT5A, TERF2IP, TFG, TFPI2, TGFB2, TGFBR2, TGIF1, TGIF2-RAB5IF, THBS1, THOC2, THOC7, THRAP3, THYN1, TIA1, TIAL1, TIMM10, TIMM17B, TIMM8B, TIMP1, TIPARP, TJP1, TKT, TLE5, TLN1, TM2D1, TM2D2, TM9SF2, TM9SF3, TMA7, TMBIM6, TMCO1, TMED10, TMED3, TMED4, TMED5, TMED7, TMEM106B, TMEM106C, TMEM11, TMEM129, TMEM147, TMEM14A, TMEM160, TMEM165, TMEM200A, TMEM205, TMEM208, TMEM223, TMEM243, TMEM248, TMEM263, TMEM41B, TMEM45A, TMEM47, TMEM50A, TMEM50B, TMEM59, TMEM59L, TMEM60, TMEM70, TMEM98, TMEM9B, TMF1, TMSB10, TMSB4X, TNC, TNFSF12, TNIP1, TNPO1, TNS1, TOB2, TOMM20, TOMM7, TOP1, TOP2B, TOPORS, TOR1AIP2, TP53INP1, TPD52L2, TPI1, TPM1, TPM3, TPM4, TPP1, TPR, TPRG1L, TPT1, TRA2B, TRAM1, TRAPPC3, TRAPPC4, TRAPPC5, TRIM22, TRIM25, TRIM8, TRIO, TRIP11, TRIP12, TRIR, TRMT112, TSKU, TSLIG3A, TSPAN3, TSPAN31, TSPAN6, TSPO, TSR3, TTC14, TTC3, TTLL7, TUBA1B, TUBB, TUBB2B, TUBB6, TUSC3, TXNDC15, TXNDC17, TXNDC5, TXNDC9, TXNIP, TXNL1, TXNL4A, TXNRD1, U2SURP, UAP1, UBA1, UBAP2, UBAP2L, UBB, UBC, UBE2A, UBE2B, UBE2D2, UBE2D3, UBE2H, UBE2K, UBE2L6, UBE2M, UBE2NL, UBE2R2, UBE2V1, UBE2W, UBE3A, UBL5, UBQLN1, UBXN1, UBXN4, UCHL1, UCHL3, UCHL5, UCK2, UFC1, UGP2, UNC50, UQCC3, UQCR10, UQCRC1, UQCRC2, UQCRFS1, UQCRQ, UROD, USO1, USP14, USP15, USP16, USP18, USP47, USP53, USP8, USP9X, UTRN, VAMP5, VAPA, VASN, VASP, VAT1, VBP1, VCAN, VCL, VCP, VDAC1, VDAC2, VDAC3, VEGFC, VEZF1, VGLL3, VIM, VKORC1, VKORC1L1, VLDLR, VMP1, VPS25, VPS26A, VPS28, VPS29, VPS35, VPS36, VPS4B, VPS51, VSTM4, VTI1B, WAC, WAPL, WARS1, WASF2, WASHC3, WASHC4, WASL, WBP1L, WBP4, WDR1, WDR45, WDR82, WDR83OS, WFDC1, WNT5B, WSB1, WTAP, WWTR1, XBP1, XPO1, XPO4, XRN2, XTBD1, YAP1, YBX1, YBX3, YIF1A, YIPF2, YIPF3, YIPF4, YIPF5, YKT6, YPEL3, YTHDF2, YWHAB, YWHAH, YWHAQ, YWHAZ, YY1, ZBTB1, ZC2HC1A, ZC3H15, ZC3HAV1, ZCCHC17, ZCCHC24, ZCRB1, ZDHHC20, ZEB2, ZER1, ZFAND5, ZFAND6, ZFP36, ZFP36L1, ZFR, ZMAT3, ZMIZ1, ZMYND11, ZNF277, ZNF511, ZNF664, ZNFX1, ZNHIT1, ZNHIT6, ZRANB2, ZYX
